Paper: PMC12180000
Gene lists read by software from the paper's tables and supplementary files (Rummagene). Names were converted to human gene symbols, whatever the organism studied; row order is not kept.

Column: mmc1.docx-0-Supplemental_Table_1_Information_of_selected_genetic_variants_associated_with_MAFLD
Genes (6): COL13A1 GCKR LYPLAL1 PNPLA3 PPP1R3B TM6SF2
